Paper: PMC5362412
Source: Rummagene, which extracts columns of genes from supplementary tables. Genes are given as human symbols even where the study used another organism, and not in the table's order.

Column: oncotarget-08-14374-s002.docx-0-24h_1
Caption: measured non-invasively in patient biofluids. MRM assyas have been designed to measure these proteins (**Supplementary data Table S3**)
Genes (134): ACTR2, AGK, AP1M2, APMAP, ATP5IF1, CCAR2, CDH1, CDK5, CFL2, CISD1, CKB, COPS6, CORO1C, CTNND1, DARS2, DDX17, DDX24, DDX54, DLAT, DNAJC7, DNM2, DUT, EDC4, EIF3H, EIF4A3, ELAC2, ESYT1, EXOSC10, FAHD1, FKBP2, FTH1, GET3, GNAI3, GOT2, GPI, GTF2E2, HARS1, HAT1, HDGF, HM13, HMGB3, HNRNPH3, HSP90AB1, HSPA8, HSPA9, IDI1, IQGAP1, KPNA2, LAP3, LARS2, LDHA, LYAR, LYPLAL1, M6PR, MAN2B1, MANF, MAPRE1, MAT2B, MBNL1, MBOAT7, MCM3, MCM4, MRPL44, MYH10, NAP1L4, NDUFA2, NDUFA8, NPC2, NPEPPS, NUDCD2, NUP153, NUP210, OPA1, PDIA3, PFDN6, PFKP, PHB1, PLIN3, POLR2H, PPIB, PPP2R1A, PRKAR1A, PSMA2, PSMA3, PSMB5, PSMD1, PSMD11, PSMD14, PSPH, PTBP1, PTGR1, PUM1, RAB21, RAB7A, RALA, RBM14, RFC3, RO60, RPL18A, RPL24, RPL31, RPL32, RPL37A, RPL5, RPS16, RPS27, RPS5, RRP9, RTN3, SARNP, SCAMP3, SEC24C, SLC25A12, SNAP23, SQSTM1, SRP68, SRSF2, SRSF7, STEAP1, STIP1, TARS1, TCP1, TF, TFRC, THNSL1, TKFC, TM9SF2, TMT1A, TMX2, TNPO1, TXNL1, USO1, VCP, VDAC3

Column: oncotarget-08-14374-s002.docx-0-48h_1
Caption: measured non-invasively in patient biofluids. MRM assyas have been designed to measure these proteins (**Supplementary data Table S3**)
Genes (187): AARS1, ABCE1, ACADVL, ACAT1, ACSL1, ACSL3, ACTN4, ADH5, ADNP, AIMP2, ANXA11, ANXA5, AP2B1, APRT, ARHGDIA, ATP1B1, ATP5F1A, ATP5F1C, ATP5IF1, ATP5PB, ATP5PD, ATP6V1A, BZW2, CACYBP, CAT, CBX3, CBX5, CCAR1, CHCHD3, CHID1, CHORDC1, CHP1, CLUH, CNDP2, COPB2, CPSF7, CSDE1, CSE1L, CSRP1, CTNNA1, CTNND1, CYB5R3, DDOST, DDX17, DEK, DLAT, DLST, EEF1A2, EEF2, EIF2S2, EIF3B, EIF3H, EIF3K, EIF4B, EIF5, EPB41, EPHX1, ERLIN2, ESYT1, FASN, FDXR, FLNB, FTO, GLO1, GLRX3, GNS, GOLGB1, GPI, GRSF1, HADHA, HDGF, HIBADH, HK1, HM13, HNRNPC, HNRNPL, HSP90AA1, HSPA5, HSPD1, HSPH1, IDE, IGF2R, IMMT, IQGAP1, KARS1, LARS1, LBR, LDHA, LDHB, LIMCH1, LRPPRC, MCM3, METAP1, MFN2, MIA3, MRPL20, MTHFD2, MYH10, NAA15, NCLN, NDUFB3, NHERF1, NIPSNAP1, NOP58, NPC2, NPM1, NUDC, NUP153, NUP210, OXCT1, PAFAH1B3, PBK, PCNA, PDCD5, PDHX, PEBP1, PGK1, PGRMC1, PHB2, PNP, PNPT1, PPA1, PRDX1, PRKACB, PRKAR1A, PRPF3, PSAP, PSAT1, PSMA7, PSMC6, PSMD12, PSME3, PSPC1, PTBP1, PTGES3, RAB6A, RALA, RANBP1, RARS1, RBM14, RBM8A, RHOA, RPL12, RPL15, RPL30, RPL7, RPS16, RPS9, RRBP1, SCAMP3, SDHA, SEC22B, SEC23IP, SLC25A1, SLC25A5, SMC2, SPTAN1, SRSF9, SSRP1, STIP1, STRAP, TAF15, TARS1, TBCA, TCP1, TF, TFRC, TIMM44, TMCO1, TOP2A, TOR1AIP1, TPI1, TPT1, TRIM28, TSPO, TXNL1, UAP1, UGGT1, UPF1, UQCRC2, VARS1, VDAC2, WARS1, WDR1, XPO1, XRCC6, ZNF326

Column: oncotarget-08-14374-s002.docx-1-Common_ANOVA_Significant_1
Caption: measured non-invasively in patient biofluids. MRM assyas have been designed to measure these proteins (**Supplementary data Table S3**)
Genes (131): AARS1, ABHD10, ABHD11, ACADVL, ACOT9, ACSL1, ACSL3, AGPS, ALDH1B1, ALDH9A1, ALDOA, ANXA5, ANXA6, ANXA7, AP1G1, AP2B1, ARG2, ATL3, CCDC51, CLIC1, CSE1L, CSRP1, CTSD, DCXR, DDX24, DEK, DHX36, DLAT, DLST, DSG2, EPHX1, ERP44, FDXR, FECH, FLNA, FLNB, G6PD, GLUD1, GMPPB, GMPS, GNL3, GRPEL1, GSS, H1-2, HDLBP, HIBCH, HSP90B1, HSPB1, HSPE1, HSPH1, HYOU1, IMMT, IMPDH2, IQGAP1, JPT1, KARS1, KRT18, LARS1, LBR, LDHA, LDHB, LIMCH1, LMAN1, LMNB1, LRPAP1, LRPPRC, LYPLAL1, MAPRE1, MME, MTHFD1L, MYH10, MYO1C, NAMPT, NASP, NAXE, NCAM2, NDUFA8, NDUFB4, NDUFS1, NDUFV1, NFIX, NOMO3, NUCB2, NUP210, OPA1, OXCT1, P4HB, PARP1, PDIA3, PDIA4, PGAM5, PGD, PGRMC1, PHB1, PHB2, PHGDH, POLDIP2, PPA2, PRDX6, PRKDC, PSME3, PYCR1, RBM3, RRBP1, SDHA, SELENBP1, SFPQ, SND1, SNTB2, SOD1, SPTBN2, SQSTM1, SRPRB, STOML2, STT3A, TARS1, TF, TFRC, THEM6, TKT, TPD52L2, TRAP1, TRIM28, TXNDC5, UAP1, UGT2B17, UQCRC1, UQCRC2, XRCC5, XRCC6, ZC3H11A

Column: oncotarget-08-14374.nxml--Gene_names
Caption: for evaluation as a ‘signature’ of androgen sensitivity (AS) in PCa cell lines (Table **4**)  Proteins selected for Androgen Sensitivity (AS) PanelGene namesHSPB1EPHX1CTSDFLNBFTH1CSTBSND1PDIA3PRDX1LDHBXRCC5FLNAPHBTFRCAPOA1BPABCC4SETAIM1NUCB1XRCC6HSPD1EEF1A2STOML2DUTCPT2IMPDH2FN1PARP1ATP1A1GMPS
Genes (16): ATP5IF1, DDX17, EIF3H, ESYT1, GPI, HDGF, MYH10, PRKAR1A, PTBP1, RBM14, SCAMP3, STIP1, TARS1, TCP1, TF, TFRC

Column: oncotarget-08-14374.nxml--Symbol
Genes (22): ABCC4, ANXA5, CDH1, CSTB, CTSD, EEF1A2, FN1, HSPB1, HSPD1, KRT18, MME, NAMPT, NUCB1, PARP1, PCNA, PDIA3, PHB1, PRDX1, STAT3, STOML2, TF, TFRC

Column: oncotarget-08-14374.nxml--Unnamed_2
Genes (29): ABCC4, ATP1A1, CPT2, CSTB, CTSD, DUT, EEF1A2, EPHX1, FLNA, FLNB, FN1, FTH1, GMPS, HSPB1, HSPD1, IMPDH2, LDHB, NAXE, NUCB1, PARP1, PDIA3, PHB1, PRDX1, SET, SND1, STOML2, TFRC, XRCC5, XRCC6
